Gene lists read by software from the paper's tables and supplementary files (Rummagene). Names were converted to human gene symbols, whatever the organism studied; row order is not kept.

Genes (1127): ATP2C1, FSTL5, SLC25A30, CSNK2A1, BCL2L11, ICMT, CPNE9, CCDC28B, STUM, WDR77, AMN1, GLRA2, RGS6, GFAP, NREP, POLR1G, RGS4, CALM3, MB21D2, KCNK2, C4B, CFAP54, CDKN2D, ARMC3, FERRY3, LBH, NDUFS3, ARSF, JAKMIP3, SH3RF2, SEL1L3, SLC22A5, PHF14, MYCBP, FBXO9, NETO2, CRHR2, DDOST, SOX4, RNF5, TGIF1, BHMT, C1D, SLC35G1, SMAD9, TMEM50A, POP7, SYT5, ARL4D, ZFP57, IL36R, CCND2, FAM131A, HHIP, ASPHD2, KCNG1, SLC7A2, MYO1B, MT1F, NPM3, EXOSC5, AARD, DGUOK, ZC3H12C, C6orf141, TFAP4, CDK8, BHLHE41, CHMP7, COL21A1, SYNM, GRK5, ZDHHC4, NDN, DLEU7, ARHGAP10, BEND7, LSM4, NMUR2, SVOP, CYRIB, MUC20, GDE1, UBXN6, ADSL, CXCL5, DGKG, TAS2R3, HTR2A, SEPTIN5, JPT1, VSIG4, PI16, RPS6KA5, SGK1, SRD5A1, CXADR, PPP2R2B, SHMT1, NRBF2, SCG3, XTBD1, SST, RUNDC3A, SLC1A6, TMEM38A, SMIM17, EPB41, RXFP1, SNX25, TIMM10, EMC3, ARHGDIG, SLC14A1, OR7A5, LDLRAD4, SENP3, ERBIN, DOK6, NDUFA6, PKD1L1, GNAZ, CHP1, CLBA1, IL1RAPL2, PTPN21, SELENOH, BICDL2, SERPINA5, ERVH48-1, RPS6KL1, ZNF385D, EMC9, TRPC4, LDB3, CCM2, ACOT8, ZMYND8, TRAF3IP2, ROS1, PSMC1, SYT2, MYL12B, TAF5L, MS4A4A, RCL1, CNR1, KCTD17, PRKCZ, FOXJ1, PLPPR4, CD22, ZNF737, NDUFAF5, CKAP4, RAB26, MMS22L, KMT2A, BDNF, MAGEH1, MRPS7, TMEM39A, TASP1, SMIM43, OR14I1, SIRT5, SLAMF8, ALOX15B, RPL39L, GALNT11, SSBP4, MGAT4C, NCAM2, PPP2R5C, PRAP1, HMGCR, ZBED6, PGAM1, HOMER2, SPAG5, EDN3, CTC1, SLC24A3, UST, TNFRSF11B, SLC25A15, MRPS11, ANKS6, SELENOW, ADRA2C, TMEM215, ERC2, DSG3, EXOC6, SPX, DONSON, FNDC4, DNHD1, CALCR, ITPKB, SMUG1, ARPP21, CATSPERH, MGLL, CDC42, EEF2K, LRP2, MAP7, PTS, GAP43, GNB4, AZIN1, TUSC2, B4GALT2, AP4S1, STARD9, LIMS2, KDF1, CHLSN, YIPF1, PKD2L2, PHF19, SLITRK6, EIF4H, ELP5, ARMCX2, MPC2, RILPL2, TTC23, PIH1D1, FBLN2, RNF152, AZIN2, SMG6, WSB2, EPCIP, DLEC1, MMP8, NPHP3, RGS8, NRIP3, LOC730098, TAF11, TJAP1, CHCHD1, CDH12, ATP6V0E2, FAM81B, TWF2, PPM1D, TUB, PCBD2, ARF5, MARCHF11, CBLN1, RIMS1, CAMK2N1, WNT7A, CA5B, TGFB3, SMIM10L2A, CCDC69, FZD7, C1orf53, CLEC5A, CNTN6, RXFP3, TIMM17A, RANBP17, PLA2G5, CIMAP3, ACP5, WDR86, FAM32A, DNALI1, VWA3A, CAPN2, ST3GAL3, ZBTB16, UQCRFS1, OPRM1, STOML1, RAB3B, DYSF, NUP160, ITGB1BP1, RAPGEF4, IMPG1, MPND, LRRN3, SGCZ, ATP5MK, POLR2D, EFHD1, KCNK1, MS4A6A, HCRTR1, RAB11FIP4, PTGER3, RAB35, SLN, VPS25, BTBD1, TNNI3, ANXA4, LANCL2, NSG2, CSPG5, FANCC, CASC3, ANKFY1, KCNJ13, CHRNA1, SEC31B, HOPX, PCP4, RIT2, LUZP2, USP54, FPR3, SLC1A1, LPIN1, LOC122539214, AMPD3, FZD5, KCNJ9, RFX4, SUMO3, CHST10, OCIAD2, GUCA1A, RBM33, SERTM1, CNRIP1, FRMPD2, PRPS1, NIPSNAP1, PRIMA1, LNP1, BRINP3, GTF3A, GLRX3, USP49, DKK2, PIM2, HDAC9, OLFM1, TMEM169, FLAD1, TAMALIN, KCNS3, CR1, RGS14, ETF1, MESP2, DSE, MRGBP, PSMB5, ITGA2, ADAMTS2, TMEM200A, CCNE1, CCK, HMOX2, ELP3, MMD, SYN3, WNT2, LRRC59, RAB40B, CCN5, LRFN4, SUN2, TAC3, NLK, GANC, MKX, EDNRA, LTF, PTPRR, BORCS8, LAMA3, PSMG3, NDUFAF6, EFCAB12, HSPBAP1, BNIP3, RELN, CYRIA, TPST2, USP31, KCNK3, ZCCHC17, STEAP3, BECN1, WDR19, IL34, UBAP1L, C1orf162, PELO, HNRNPA2B1, BABAM1, VOPP1, NFKBIE, GPR17, CTNNBIP1, OAZ1, RTN2, MIMS1, NDUFB2, B3GNT2, MRPL3, MAN2A2, GLT8D2, TYW2, MRPS12, GCNT4, BAP1, ARPC2, TAFA1, KLK5, PLK2, CRHBP, CALM2, GUK1, KIF13B, LMO4, ADTRP, SHROOM4, CYP4B1, HPCA, RFTN1, SYT6, TPI1, KRT78, ABRACL, GPD1, TOMM40L, FKBP5, SERINC3, UQCC4, IL17REL, IFT57, PPEF1, ABCD2, DTHD1, IGDCC4, ZBTB25, DOK5, KCNF1, RBM28, AP3S1, CDH8, SDHB, C1orf52, STK32C, DCLK3, RHD, SPEN, FDX2, NAXD, MRPS24, PRKX, GPHN, CAPZB, ST6GALNAC6, ASCL2, PLEKHH1, CFAP44, SMLR1, ANKZF1, HOMER1, TGFBR3, KDSR, HRK, TTL, AGFG2, NEK9, U2AF1L4, OSCP1, HSBP1, CREB5, ANGPT1, RIC8A, HINT1, DLL3, C1orf87, HENMT1, VWC2, FILIP1L, TBC1D2, GARIN5A, CIT, PAN2, DYDC2, PPP1CA, CHRNA2, LRRC1, TIPE1, COMMD9, PSMD8, NWD2, CDH19, ZBTB18, MICAL3, DIO2, NIBAN3, DDX49, RHOQ, ATOH7, CALCOCO2, UBE2D2, ARL15, IL15, BCL2, SNRNP25, MCF2L2, C8orf34, FAHD1, CDCP1, CCDC136, PARD6A, GABARAPL1, GSR, RPL7L1, ADAMTS8, CLEC4E, DDT, GNRH1, CPB1, NDUFB1, CA11, TMEM141, MAL2, CHST2, ZSCAN22, SYTL5, GEM, GPR26, SLC24A4, SHISAL1, STK26, PLCL2, PLSCR4, NEK2, LGI2, MPPED1, SLCO3A1, PLPPR1, LCN6, STYXL2, STX16, TRAPPC2L, AFF1, RAB12, ATP6V0B, LMNTD1, TEDC2, ITFG1, GALNT9, BMAL2, PCP4L1, TLX2, IKZF2, STX1A, RSPH9, KIF12, EXT1, CXCL14, CALML3, CNIH3, FBXL2, TRAPPC3, IKZF3, CA10, ACP1, TMEM223, BBLN, KAZALD1, PHEX, BMP4, ZMYND19, ATP11A, AQP1, DCAF6, TMEM132D, IGF1R, MRPL44, GMPR, PLPP5, KIF19, ECHS1, SLFNL1, AKAP19, NGRN, DDN, TRAF1, SPEF1, NHSL2, SCUBE3, CHCHD6, RS1, DOCK5, MCTS1, MYOT, CA4, UBE2M, GRM3, HS3ST1, PLCH2, RHBDL3, INSR, IGDCC3, ADCY9, VASH2, LNX1, CYP19A1, CLEC4G, CRTAP, KLHDC8B, C11orf97, ESYT3, TRIM67, GPR78, EPN3, HDAC4, MRPS23, MRPL28, SBSPON, SCG2, PRUNE2, GPCPD1, LYPD6B, TRPC3, CENPV, CTPS2, CFI, TIMM8B, RASGRP1, GPATCH8, SORT1, TPM3, EPHA5, PIEZO2, MARVELD3, COMMD7, POLR1D, CORT, METTL2A, DUSP3, SLC6A9, TMEM203, HMGCS1, MRPL33, ATP5MJ, PTHLH, KCNT2, IL17RB, GLCE, TSPAN17, APLNR, CRYBB1, HSD17B3, ANAPC7, NHP2, FRYL, GATAD1, FYRD1, EIPR1, EXOC3L4, AMZ2, PAMR1, SFRP1, GUCA1C, EOLA1, KCNIP1, TLR2, C18orf21, DMAC1, COX7A2, ABCD4, ABCA2, LASP1NB, PPP1R7, PDHB, ARHGAP20, KCNH7, HSPB3, NANOS3, GRIK1, GALNT14, IRX3, ST18, FBXW7, PPP1R1A, CACNA1S, ATP23, KCNS1, ZNF98, TUBB2A, IFT22, TMEM52B, SPATA18, CRYBG1, SMKR1, NELL1, MYH1, PSEN2, SAE1, ATF7IP2, IL13RA2, CDK5, HBQ1, POLB, WNT10B, SORBS1, AKAP5, RAP1GDS1, CSF1, WNT7B, KIRREL2, PHKA2, HYDIN, TSPAN19, PRKG2, RETREG3, OSTN, ZNF518B, PRELP, GPR162, MAT2A, ASPHD1, CAMK4, FHL2, GPM6A, CYP4F12, ZNF185, MTPN, CLK1, RDH12, CP, CLDN18, COX7A1, GSTA4, MTMR11, LOC124900286, GALNTL6, PSMD7, DCAF11, PDCD6, DLX1, IQGAP3, EDA2R, SCG5, PLAAT4, YJEFN3, NPPA, ARPP19, TXNDC17, ACTR3B, TAFA2, CC2D1B, ATP5PF, NXF1, SVBP, PTN, COL23A1, NECTIN3, FREM3, GRIN3A, EHF, POLQ, HDGFL3, DENND2C, MAOB, NDUFA9, CD44, PIN1, ASS1, ACSL4, SLC25A33, TC2N, ADGRE2, AP1S1, TRANK1, LGMN, TOMM22, FBN1, HSPBP1, FAM149A, WIF1, BOLA3, MYRF, NAT14, BRIP1, TIPRL, ITPRID2, MXRA7, HCCS, GALNT1, ARHGEF25, SLC47A2, PDZD4, DIRAS2, ATG16L1, ITPKA, OTOS, NDUFAB1, ST6GAL2, MKRN1, TMPRSS3, C12orf42, PDGFRA, SNAP47, XKR4, MCHR2, HELLS, AHNAK, SLC9A2, GREM2, HSPB8, SNX3, HAS3, FANCI, RASL10A, COX5A, TMEM183A, NECAB3, NUDT4, PRKCB, ALDH1A1, TESC, FKBP1B, IFNLR1, CAPS, SACK1F, IL7, ROBO2, CNTN2, CHST3, HSD11B1L, OTOF, CLCA4, PTGDR, HDHD5, ARPC4, BAD, IGFL4, SDHAF4, SLC16A12, SOAT1, NTMT1, LINGO2, ATP5PB, KCNMB2, CBX8, VENTX, RPRM, MANBAL, GSS, SDR16C5, PRSS3, CD244, IQGAP1, NRIP2, SERPINA3, SPATS2, UROS, SLC26A2, SMIM18, ST8SIA4, NDST4, C10orf105, COL24A1, CALB1, RPUSD3, CALM1, CFAP91, DNAJC5, KLHDC3, VDAC2, GGCT, VTA1, BRINP1, MAD2L1BP, SEMA6A, DUSP12, STYK1, MED19, SSH3, TDRD5, PID1, CALB2, IRS2, NXPH2, PMFBP1, HDC, SMIM10L2B, BZW2, HSPA6, THSD7A, GABRA5, CRH, TRIB2, PAXBP1, ETV1, SLC13A3, FLYWCH2, SDHAF1, GRIA4, DCUN1D5, PPP4R4, DPCD, MRPS9, FAM227A, NNAT, UBE2S, LRP2BP, TAS2R5, NGFR, NAIF1, IGF1, LRR1, TNRC6A, MCHR1, R3HCC1, SLC30A9, ANO6, C3orf62, SLC39A10, HSD11B2, POGZ, CCKBR, RASGEF1A, LYRM4, CRYM, BRINP2, P2RX7, HPCAL4, CD163, TBC1D9, SLC4A5, ITGB4, KLHL14, CCNY, BRK1, TENM1, NXPH3, MIDEAS, GRIK3, KCNIP3, ACP7, GNB1, TXNL4A, SYNE3, MDM4, BEND5, NAXE, MAP3K20, LGR6, ABCC12, ZNF397, FGF13, SH3BP5L, AZGP1, CAMKV, LAMA2, PLCE1, SPATA2L, GXYLT2, SLC39A9, TAC1, PHYHD1, NTM, EXPH5, AUNIP, STK16, ACTA1, CLMN, FKBP1A, VIP, NXPH1, CRTC3, ZNF750, ZNF652, BCHE, NDUFS6, MUC17, ACKR1, CDH7, IP6K3, FABP3, MRTO4, SUCLA2, C1RL, TMEM177, CATSPER2, SCUBE1, NECAB2, TMEM14B, ADH1B, ZKSCAN8, ZFP69, C1orf198, ZMAT2, SYP, FNDC5, ROM1, TCHH, C4A, MMP9, TIMM50, PDE6D, PKIG, ELFN1, LRRFIP2, METTL9, RASGEF1B, SFXN1, NOL8, MDN1, RAB15, NT5C3B, ASIC4, ART3, GALNT12, DYNC1LI1, ANKRD18B, BTBD10, ACTR10, PSMB7, P2RX5, RFFL, ANGPT2, NFASC, TTC9B, C17orf58, LAMP2, N4BP2, PIERCE1, RNF112, LIMK2, ITGB8, ARL16, SRRM1, CFH, GLT1D1, PTPA, RNF144A, CD8A, GNG4, ZNF329, NMU, WIPI2, NDUFC2, MEIS3, PDE7B, NUPR1, NCKIPSD, LARGE1, INSYN1, IFNGR2, SYNDIG1, SMIM45, NFE2L3, STK24, TMEM266, NPR3, CGREF1, PROM1, EPHA3, STAC, PSMD13, ENSA, IMP4, TUSC3, PRMT6, PNOC, PAK2, RITA1, AIRE, DNAH9, C1orf74, PLIN1, RALB, FAM174A, ATAD5, SERPINE2, COL25A1, ACTR1A, IL12A, GAB1, NAALAD2, COL26A1, VDAC1, PENK, ESRP2, CIAPIN1, GALNT15, TMEM158, PPP1R14C, PPP1R3E, C2CD2, BEST1, FAM124A, AP2M1, PRSS12, CYP26A1, DLG3, CD163L1, MCRIP1, TMEM242, NUDT5, CCDC180, CAMK1, RERG, ARPC5, IGFBP2, DDX54, CD109, RAD52, TMEM63A, HAPLN1, CHRDL1, NEURL1B, DNAAF5, ZNF169
Column: LSA-2019-00303_TableS2.xlsx-TableS1_txt-Age-regulated_genes

Genes (1121): HTR2A, TTC9B, MRPS11, SH3BP5L, SVOP, GNB4, ITGB8, SNRNP25, MS4A4A, AFF1, PRKX, MESP2, PPM1D, CDH8, R3HCC1, NPM3, FAM174A, ANKZF1, PLEKHH1, TMEM39A, ALOX15B, SYNE3, EDNRA, FRYL, NCAM2, B4GALT2, EPHA5, ARHGAP10, TNFRSF11B, RXFP3, PHF14, RALB, ACTR10, ATP11A, ATG16L1, DIRAS2, TC2N, SLAMF8, MYOT, NECAB2, DSG3, SPEN, OSTN, GUK1, MYCBP, CALCR, IRX3, BRIP1, IL13RA2, RCL1, ATP2C1, PDZD4, KMT2A, DLX1, CAPZB, GRIN3A, TDRD5, FZD5, BOLA3, DMAC1, ARPP21, TMEM63A, CNIH3, PRUNE2, MRPL33, ELP3, HSBP1, FPR3, NDN, RGS14, HSPB3, CATSPERH, SLC9A2, RXFP1, FSTL5, PTN, RNF152, UBAP1L, MAL2, SUMO3, CD163, TWF2, CSNK2A1, EDA2R, GSS, NDUFS6, PNOC, AQP1, HS3ST1, KCNJ9, ZMAT2, IL17RB, LNP1, DNALI1, AMN1, CCND2, ANGPT2, DCLK3, NECTIN3, PHYHD1, LRRN3, OR14I1, NXPH3, RASGEF1A, WSB2, NEURL1B, VENTX, FNDC4, NAIF1, DLG3, ACKR1, NDUFB1, GFAP, PLSCR4, WNT7A, NUP160, ADAMTS8, DUSP3, LIMS2, GPD1, MRPS23, TMEM158, IL1RAPL2, ARPC2, MANBAL, BCL2, ERBIN, UBE2D2, HENMT1, ABCD2, ETF1, WIF1, CREB5, PSEN2, DONSON, TRIM67, FOXJ1, HOMER2, MAP7, STYK1, GAB1, EXPH5, PLA2G5, CD109, PLCH2, SSBP4, SGK1, MYO1B, USP54, GRIK3, SDHB, C1orf162, MXRA7, ADTRP, AMPD3, ICMT, HAS3, RGS4, HPCA, VDAC1, CCDC136, IL15, RPRM, CAPN2, AP3S1, IGF1, SPAG5, SLFNL1, COX5A, FDX2, ASIC4, CDH7, BTBD10, TUSC2, ST3GAL3, POGZ, NETO2, KIF12, DSE, RGS6, MMS22L, CR1, SOAT1, NDUFAF5, USP49, STOML1, PAN2, MAOB, CLK1, ST6GAL2, C4B, PPP1R3E, CP, RUNDC3A, KCNIP3, ASPHD2, CBLN1, ARL4D, CATSPER2, BRINP2, DYSF, TXNDC17, AP1S1, HAPLN1, SH3RF2, AP4S1, AHNAK, NNAT, ACP7, EOLA1, ACOT8, C1orf52, COMMD9, ITFG1, OPRM1, SEC31B, ITPKB, CHRNA1, SLC25A15, SVBP, KCNS1, AZIN2, ACP5, ETV1, ACTR1A, LNX1, TMEM141, MGAT4C, CHST3, CRHBP, FBXL2, KLHDC3, GRM3, RASGRP1, RHBDL3, SYT5, DGKG, GNG4, RFX4, PELO, SENP3, RPS6KL1, RASGEF1B, SELENOW, ST18, TBC1D9, CHMP7, ANKFY1, TRAF1, NUPR1, FLAD1, GCNT4, KLK5, TTC23, PSMG3, NANOS3, KDSR, BRINP3, NELL1, HELLS, TESC, SLC1A1, ABCD4, GEM, AMZ2, TIMM50, CCDC180, PPEF1, CGREF1, ARHGDIG, ACTR3B, TGFB3, NCKIPSD, PI16, STK16, PCBD2, DKK2, ITGB1BP1, DENND2C, TMEM200A, ADSL, DNAAF5, PCP4L1, HSPBAP1, TMPRSS3, CORT, DCUN1D5, STK24, RASL10A, C10orf105, UBXN6, C1orf74, BAP1, AP2M1, LGMN, WNT10B, ECHS1, APLNR, MCHR2, HPCAL4, SLC30A9, SYT2, METTL9, COX7A1, THSD7A, MRPS12, LINGO2, GABRA5, CLEC4G, HMGCR, TEDC2, AZGP1, CDH12, IGDCC3, AIRE, ADH1B, TIPE1, PIERCE1, SMIM43, RETREG3, B3GNT2, VPS25, P2RX7, PLPP5, GNB1, MRPS9, CA11, CD244, RIT2, VWC2, WNT7B, BTBD1, ANAPC7, TGIF1, COL21A1, DOK5, PMFBP1, NSG2, SELENOH, SPATA2L, VWA3A, ROM1, GSR, KCNG1, PTPRR, CPB1, GDE1, BMAL2, NAXE, HOPX, BAD, SMIM10L2A, SYN3, KCNMB2, NLK, KCNK3, ADGRE2, HSPA6, ARPP19, N4BP2, STEAP3, SPATA18, FLYWCH2, FRMPD2, MYL12B, TBC1D2, MYH1, IFT22, OTOS, RFTN1, OTOF, DNHD1, CHP1, TAF11, OR7A5, SLN, ST8SIA4, PDE6D, SOX4, XKR4, TLX2, ARHGAP20, NAALAD2, FYRD1, SHMT1, EEF2K, ACTA1, TAS2R5, CCDC69, NHSL2, GTF3A, NRIP2, FNDC5, SUCLA2, GPR26, CA5B, GSTA4, CASC3, CTNNBIP1, ITPRID2, CRTC3, VTA1, BICDL2, GPHN, FAM81B, DIO2, RPS6KA5, DYNC1LI1, ZNF750, IKZF3, GABARAPL1, GANC, BORCS8, EIPR1, KIF19, SMKR1, TXNL4A, RELN, SFXN1, PSMD7, CD8A, GLT8D2, WDR77, DDT, CRTAP, ATP5PF, CYP19A1, FAM124A, SMAD9, RILPL2, EIF4H, COMMD7, TMEM38A, CFAP44, KCNF1, GLCE, STK32C, TAFA2, RAB11FIP4, NDUFC2, TRAPPC2L, PPP1CA, DLEC1, MTPN, CIAPIN1, SYNM, CDH19, IFNGR2, C3orf62, LTF, ANKS6, ST6GALNAC6, CDC42, PDE7B, TIMM8B, BHLHE41, ZNF329, DDOST, HCCS, TMEM223, ELP5, CYP4B1, TRIB2, RANBP17, TTL, C18orf21, ASCL2, NXPH1, TAF5L, FKBP1B, CRHR2, MCF2L2, ZNF737, SYT6, TRPC4, CHCHD1, TRANK1, SLC24A3, ATP6V0B, FGF13, NEK9, ARMCX2, SLC39A9, HDAC4, FILIP1L, IP6K3, LYPD6B, NDUFB2, KCNH7, BNIP3, ZBTB16, RNF5, CACNA1S, TMEM242, VSIG4, ATP5MK, SPX, EXOC3L4, EFCAB12, HYDIN, PTGDR, MKRN1, LIMK2, GARIN5A, SMUG1, RNF144A, MDM4, OLFM1, NGFR, LMO4, DOK6, TUB, CCNE1, RAB40B, C2CD2, PDGFRA, PPP2R5C, CALB2, SFRP1, GRIK1, ATP5PB, EDN3, GALNT9, PLPPR1, KCNS3, PRSS12, RBM28, WIPI2, SLCO3A1, UQCRFS1, PARD6A, TMEM203, NMU, LCN6, ITGB4, CHST10, DDX54, SPEF1, GNAZ, CNR1, ARL15, SNX3, TNNI3, SHROOM4, ESRP2, PRAP1, GPATCH8, DCAF11, SHISAL1, BABAM1, CXCL5, TIMM10, CSPG5, SPATS2, HSPBP1, LRFN4, FZD7, MYRF, DGUOK, ITPKA, SBSPON, BCL2L11, EMC3, CYP4F12, EMC9, NDUFA6, CHRNA2, PID1, SMIM18, PSMB5, NFASC, NOL8, LRRFIP2, TFAP4, KRT78, HBQ1, SLC35G1, HSD11B2, UROS, RPL7L1, TAFA1, IL17REL, KCNK1, RAB3B, ENSA, PAK2, IL36R, GALNT11, UQCC4, LMNTD1, ZNF518B, CIMAP3, FREM3, PSMD8, AARD, HOMER1, KCNIP1, SLC7A2, STARD9, HMGCS1, BMP4, CALML3, NRIP3, STAC, CA10, PTHLH, SIRT5, NIPSNAP1, COL24A1, CRH, FAHD1, ANO6, PSMC1, TAMALIN, TUSC3, RAB15, C1orf198, DNAJC5, HSD11B1L, IQGAP3, ATP6V0E2, MICAL3, TRAF3IP2, GPR162, BHMT, ARPC5, SMIM10L2B, ZSCAN22, NTMT1, PAXBP1, GAP43, BRK1, RBM33, CDK5, LAMA3, RIMS1, GLRX3, EPHA3, MMD, GXYLT2, ZBTB25, ZNF98, TSPAN19, SLC25A33, MRPL28, MGLL, NMUR2, PPP2R2B, EXOSC5, ATAD5, CC2D1B, RGS8, ANGPT1, SEMA6A, ZCCHC17, CDCP1, TOMM22, ESYT3, NXF1, CAMK2N1, ASPHD1, NDUFA9, SRRM1, SLC24A4, CLEC5A, C12orf42, VIP, YJEFN3, DDX49, MT1F, SLC1A6, ZMYND19, CA4, CPNE9, CRYM, FABP3, NDUFAF6, RIC8A, KLHL14, ADAMTS2, ATF7IP2, HSD17B3, SAE1, SST, LARGE1, CLDN18, MAT2A, LYRM4, CFH, ATOH7, ROBO2, XTBD1, TYW2, RITA1, TCHH, PRKCB, CXADR, ITGA2, NFKBIE, MCTS1, SERINC3, SACK1F, CALM3, MYO18A, IMPG1, TMEM14B, PLCL2, NXPH2, C1orf87, POLR2D, TMEM177, PHF19, SLC39A10, MPND, CDK8, PTPN21, ALDH1A1, COL25A1, ZNF385D, CXCL14, SCUBE3, ZNF652, COL26A1, RNF112, GLT1D1, TMEM52B, NPHP3, ERC2, NRBF2, DYDC2, SNX25, SGCZ, SCG2, ZBED6, GATAD1, C17orf58, SEL1L3, OAZ1, FBN1, MUC17, IFT57, SERPINE2, KCNK2, FAM149A, ATP23, FKBP5, BECN1, WDR19, TIPRL, SLC16A12, EPN3, KLHDC8B, ZBTB18, JPT1, GGCT, NDUFS3, P2RX5, PPP4R4, MMP9, CHRDL1, PRPS1, PAMR1, KDF1, TMEM132D, HNRNPA2B1, CRYBB1, C1orf53, FANCC, OSCP1, RS1, CALM2, PHKA2, U2AF1L4, HSPB8, RHD, CDKN2D, YIPF1, MED19, BEST1, NECAB3, RAB26, NUDT5, TLR2, NGRN, CLMN, POLB, PRKG2, TGFBR3, ELFN1, CLEC4E, ABRACL, COX7A2, KCNT2, GALNT12, LDB3, BRINP1, CD163L1, CTC1, CCDC28B, TJAP1, NT5C3B, RERG, BEND5, PRKCZ, IL12A, NREP, GLRA2, IFNLR1, CNRIP1, RTN2, PPP1R7, DUSP12, CAMKV, RAPGEF4, GALNT1, IGFL4, CTPS2, PLCE1, METTL2A, SYP, SMG6, POLR1G, NEK2, UBE2S, MKX, ZMYND8, FAM227A, NPBWR1, MAN2A2, TPI1, CYRIB, TPM3, OCIAD2, GPM6A, SERPINA5, CYP26A1, TMEM183A, TIMM17A, SCG3, MAD2L1BP, ANKRD18B, ASS1, LRR1, SLC6A9, SORBS1, EFHD1, COL23A1, CFAP54, CCK, CLCA4, CALM1, IGFBP2, NDST4, CLBA1, USP31, KCTD17, SUN2, NUDT4, LUZP2, C1D, UST, TMEM169, ZDHHC4, DLEU7, AKAP5, IMP4, TPST2, AUNIP, TUBB2A, ZFP69, PENK, PIH1D1, HCRTR1, STUM, ARMC3, MS4A6A, TOMM40L, ARL16, PROM1, LRP2BP, TAC3, ABCC12, MRTO4, LDLRAD4, ANXA4, SDHAF4, LRP2, INSR, CIT, MPPED1, IL7, NBL1, TMEM266, CFI, ZNF169, WNT2, PTS, AZIN1, MUC20, KIRREL2, MARVELD3, PKIG, NHP2, SNAP47, HRK, MRPL44, NPPA, ZKSCAN8, CCKBR, CAMK1, IGF1R, MDN1, CFAP91, PHEX, POP7, FBXO9, SSH3, STX16, LGI2, NIBAN3, DCAF6, CD22, CENPV, STX1A, MRPL3, POLR1D, MRGBP, TMEM50A, VOPP1, RAB12, SMLR1, SDHAF1, MEIS3, SLC26A2, MB21D2, ARPC4, PRELP, LASP1NB, HHIP, ADCY9, SMIM45, TENM1, GMPR, ARHGEF25, NWD2, SYTL5, NDUFAB1, HDHD5, C4A, CCN5, SERPINA3, TASP1, CBX8, MTMR11, GPR17, ARSF, HDC, TSPAN17, PRMT6, DNAH9, PIN1, IKZF2, PKD1L1, CHST2, C6orf141, CHLSN, ADRA2C, EPB41, CAMK4, PCP4, EHF, PDHB, VASH2, EPCIP, HINT1, ABCA2, LAMP2, GPCPD1, GREM2, LGR6, DTHD1, LPIN1, SRD5A1, STK26, TMEM215, LANCL2, SLC47A2, ZNF185, IQGAP1, LSM4, RPUSD3, FAM32A, FHL2, PRSS3, TAS2R3, JAKMIP3, WDR86, GUCA1C, C1RL, HDAC9, LRRC59, EXT1, BZW2, LBH, BEND7, ARF5, CALB1, PTPA, C8orf34, TRAPPC3, SLC14A1, FAM131A, SLC4A5, PTGER3, DOCK5, SCG5, PSMD13, CCNY, DDN, SLITRK6, NAT14, KAZALD1, CNTN6, DLL3, ZFP57, PIEZO2, BBLN, MPC2, RAB35, SCUBE1, CNTN2, GNRH1, CCM2, CAPS, PDCD6, FBXW7, RDH12, PSMB7, SDR16C5, RSPH9, GALNTL6, RHOQ, SYNDIG1, SERTM1, GRK5, TNRC6A, CD44, HMOX2, CYRIA, GPR78, CSF1, RFFL, LAMA2, FBLN2, PPP1R1A, TRPC3, AKAP19, GALNT14, CKAP4, CALCOCO2, C11orf97, ZNF397, EXOC6, INSYN1, CHCHD6, VDAC2, MIDEAS, RAP1GDS1, GRIA4, UBE2M, ACSL4, MRPS7, MCHR1, MRPS24, ERVH48-1, PPP1R14C, SLC13A3, LRRC1, PLPPR4, MIMS1, FERRY3, KCNJ13, IL34, SLC22A5, FKBP1A, PGAM1, BDNF, GALNT15, GUCA1A, PKD2L2, ART3, ROS1, MCRIP1, FANCI, SLC25A30, BCHE, PLK2, SORT1, PLAAT4, SMIM17, IGDCC4, PIM2, POLQ, KIF13B, NTM, MAGEH1, RAD52, RPL39L, TAC1, AGFG2, ZC3H12C, ATP5MJ, PLIN1, PRIMA1, NPR3, IRS2, NAXD, MMP8, NFE2L3, DPCD, ACP1
Column: LSA-2019-00303_TableS2.xlsx-TableS1_txt-Unnamed_2

Paper: PMC6537750
